Source: Rummagene, which extracts columns of genes from supplementary tables. Genes are given as human symbols even where the study used another organism, and not in the table's order.

Genes (13): AK5, BCOR, CBLN1, ESRRG, IRX1, MYD88, NDN, PCDH8, PCDHA1, TCEAL3, TMEM101, TRIP6, ZIK1
Column: 12967_2024_Article_5311.nxml-Table_2-Gene; 12967_2024_5311_MOESM4_ESM.xlsx-S_Table_11-Supplementary_Table_11_Primer_sequences_and_location_used_for_BSP_analysis

Genes (165): AARS2, ABCA3, ABCA7, ABCB1, ABCB4, ABCC8, ABCD1, ABCF3, ABCG4, ABHD1, ABHD5, ABLIM2, ABLIM3, ABO, ACAA1, ACAN, ACD, ACHE, ACKR3, ACOT4, ACSF3, ACSL1, ACTA1, ACTL8, ACTN2, ADAD2, ADAM12, ADAMTS14, ADAMTS15, ADAMTS16, ADAMTS17, ADAMTS18, ADAMTS20, ADAMTS5, ADAMTS7, ADAMTSL2, ADAMTSL3, ADARB2, ADCY1, ADCY2, ADCY5, ADCY8, ADCY9, ADCYAP1, ADD2, ADGRA1, ADGRB1, ADGRE5, ADGRL2, ADGRV1, ADM2, ADORA2B, ADRA1A, ADRA1D, ADRA2C, AFF4, AGAP1, AGBL2, AGBL4, AGO1, AGTR1, AHNAK2, AIFM1, AIFM2, AIRE, AJAP1, AK5, ALDH1A2, ALDH1L1, ALDH4A1, ALKAL1, ALKBH2, ALOX12B, ALOX15, ALPG, ALPI, ALPL, ALPP, ALS2CL, ALX4, AMDHD1, AMER2, AMIGO3, AMOT, AMZ1, ANGPTL6, ANK1, ANKDD1A, ANKMY1, ANKRD13B, ANKRD34A, ANKRD34B, ANKRD34C, ANPEP, ANXA2R, ANXA3, AP1S3, AP3M2, APBB1, APBB1IP, APLN, APLP1, APOA4, APOBR, ARC, ARF5, ARHGAP27, ARHGAP45, ARHGAP6, ARHGEF1, ARHGEF3, ARHGEF4, ARID3C, ARL5C, ARMCX4, ARNT2, ARRB2, ARRDC2, ARRDC5, ARSG, ART5, ARX, ASAP3, ASCL1, ASCL2, ASIC2, ASIC4, ASTN2, ATCAY, ATG16L2, ATG4A, ATL3, ATOH8, ATP10A, ATP12A, ATP2A3, ATP2B2, ATP6AP1, ATP8B3, ATRN, ATRNL1, AUTS2, B3GALNT1, B3GALT4, B3GAT1, B3GAT2, B3GNT4, B3GNT7, B4GALNT3, BACH1, BAHCC1, BAIAP2L2, BAIAP3, BARHL1, BARX1, BARX2, BCAN, BCAP31, BCL11A, BCL11B, BCL6, BCL7B, BCOR, LMTK1, MAPDA
Column: 12967_2024_5311_MOESM4_ESM.xlsx-S_Table_4-Supplementary_Table_4_Targeted_genes_2004_of_the_common_DM_CpGs_3627

Genes (160): ABTB3, BCR, BDNF, BEGAIN, BEND5, BEST2, BEX4, BHLHE40, BICDL1, BLOC1S4, BLVRA, BMP2, BMP4, BMP8B, BNC1, BOLL, BRCA1, BRF1, BRSK2, BSCL2, BTBD6, BTNL9, C10orf71, C1GALT1C1, C1QC, C1QTNF12, C1QTNF5, C1orf115, C1orf52, C1orf87, C1orf94, C3orf18, C3orf52, C3orf62, C3orf80, CA10, CA5B, CA7, CACNA1A, CACNA1C, CACNA1D, CACNA1E, CACNA1F, CACNA1G, CACNA1H, CACNA1I, CACNA2D4, CACNG1, CACNG2, CACNG4, CACNG8, CADM1, CADM3, CADPS, CALCA, CALCB, CALHM2, CAMK2B, CAMKV, CAMSAP3, CAMTA1, CAND2, CARD14, CARMIL2, CASP2, CASZ1, CBFA2T3, CBLN1, CBLN4, CCDC13, CCDC33, CCDC38, CCDC8, CCK, CCKBR, CCM2L, CCNE1, CCNJL, CD151, CD164L2, CD19, CD1D, CD247, CD72, CD81, CD9, CDC42EP5, CDCA4, CDH11, CDH13, CDH15, CDH2, CDH22, CDH23, CDH4, CDH7, CDH8, CDHR1, CDIN1, CDK20, CDK5R1, CDK5R2, CDKL1, CDKL5, CDKN1C, CDKN3, CDO1, CDX4, CDYL, CEACAM16, CEBPA, CELF2, CELF4, CELF5, CELSR1, CEMIP, CEP170B, CEP295, CERKL, CERS2, CETN1, CFAP65, CFAP74, CGB7, CHAT, CHD5, CHD7, CHGA, CHID1, CHL1, CHMP4C, CHN2, CHODL, CHP2, CHRD, CHRM2, CHRNA4, CHRNB1, CHST1, CHST2, CHST5, CHST8, CILP2, CISH, CITED1, CKB, CLCN5, CLCN7, CLDN10, CLDN3, CLDN7, CLDN9, CLEC4G, CLIC6, CLIP3, DNAAF8, ODAD1, QNG1, SPMIP5, TEKTL1
Column: 12967_2024_5311_MOESM4_ESM.xlsx-S_Table_4-Unnamed_1

Genes (167): CLSTN2, CLUH, CMTM4, CNGA3, CNGA4, CNGB1, CNKSR2, CNR1, CNTN1, CNTNAP2, CNTNAP5, COASY, COL11A2, COL18A1, COL1A1, COL20A1, COL22A1, COL25A1, COL5A3, COL7A1, COL9A2, COLEC11, COLGALT2, COMP, COPZ2, CORO6, COX4I2, COX8C, CPD, CPLX1, CPLX2, CPXM1, CPXM2, CRABP1, CRABP2, CRACD, CRACR2A, CRACR2B, CRB3, CREB3L1, CRHR1, CRHR2, CRIP3, CRMP1, CRYAA, CRYBG1, CSMD1, CSMD2, CSPG5, CTHRC1, CTNNA2, CTNND2, CTPS2, CTSB, CTSF, CUX2, CXCL12, CXCR4, CXXC5, CYB561D2, CYB5A, CYP2E1, CYP2U1, CYP4F22, CYP4X1, CYS1, CYTL1, DAB2IP, DACT2, DARS1, DAW1, DAXX, DBX1, DBX2, DCHS1, DDAH2, DDN, DDX28, DDX6, DEF8, DENND1A, DENND1B, DGKZ, DHH, DHX58, DIAPH2, DIO3, DIP2C, DIPK2A, DISP2, DISP3, DKK2, DKK3, DLEC1, DLG4, DLGAP2, DLGAP4, DLK2, DLL1, DLL3, DLL4, DLX1, DLX4, DLX5, DLX6, DMD, DMPK, DMRT1, DMRT2, DMRT3, DMRTA2, DNAAF3, DNAAF5, DNAH10, DNAH17, DNAH2, DNAJB6, DNER, DNM1, DOCK1, DOCK3, DOK2, DOK6, DPP10, DPP4, DPP6, DPP7, DPYSL3, DPYSL4, DPYSL5, DRAXIN, DRC1, DSCAML1, DSG2, DTNA, DTX1, DUOX1, DUOX2, DUOXA1, DUOXA2, DUS1L, DUS2, DUSP2, DUSP26, DUSP4, DUSP8, DYDC1, DYDC2, DYNC1I1, DYRK1B, DYSF, E2F2, EBF1, EBF2, EBF3, ECE2, ECEL1, ECRG4, EDAR, EDARADD, EDN3, EDNRB, EEF1D, EFNA2, EFR3B, IFT38, ZFTRAF1
Column: 12967_2024_5311_MOESM4_ESM.xlsx-S_Table_4-Unnamed_2

Genes (164): EFS, EGFL7, EGFLAM, EGLN3, EHD3, EIF4E3, EIF5A, EIF5A2, EIPR1, ELANE, ELOA, ELOVL2, ELOVL3, ELOVL4, EMID1, EML1, EML5, EMX1, EMX2, EN1, EN2, ENPP7, ENTPD3, ENTREP1, ENTREP2, EPB41L3, EPHA10, EPHA5, EPHA6, EPHA7, EPO, EPPK1, EPSTI1, ERCC6L, ERN2, ERO1B, ESAM, ESPN, ESRRG, ETS1, EVC2, EVX1, EXD3, EXOC3L2, EXOC3L4, F10, F7, FAAH, FADS3, FADS6, FAIM, FAIM2, FAM163A, FAM169A, FAM174B, FAM20A, FAM219B, FAM221A, FAM43B, FAM47A, FAM78A, FAM78B, FAM9A, FAN1, FAT2, FBLN2, FBLN5, FBLN7, FBXL16, FBXO10, FCGBP, FES, FEV, FEZF2, FFAR1, FFAR4, FGF13, FGF14, FGF18, FGF19, FGF23, FGF3, FGF4, FGFR2, FGFRL1, FHDC1, FHIT, FIBCD1, FIGLA, FKBP11, FKBP1B, FLNB, FLRT2, FLT3, FMN2, FMR1, FN1, FNBP1, FOSB, FOXA2, FOXA3, FOXC2, FOXD3, FOXE1, FOXI1, FOXI2, FOXL1, FOXL2, FOXN4, FOXO4, FOXQ1, FREM3, FRMD1, FRMD4B, FRMPD4, FRY, FSTL4, FTMT, FUCA1, FUNDC2, FUT4, FUT7, FZD10, FZD2, GAB1, GAB3, GAB4, GABBR2, GABRA2, GABRA4, GABRA5, GABRB1, GABRB2, GABRD, GABRQ, GAD1, GAD2, GADD45G, GALNT14, GALNT16, GALNT17, GALNT18, GALNT9, GALR1, GAP43, GAREM1, GAS2L1, GATA3, GATA4, GATA5, GATA6, GBGT1, GBX2, GCDH, GDAP1L1, GDF15, GDF2, GDF6, GDNF, GET4, GFAP, GFI1, SACK1F, VCF2
Column: 12967_2024_5311_MOESM4_ESM.xlsx-S_Table_4-Unnamed_3

Genes (163): GFPT2, GFRA1, GFRA2, GHSR, GIMAP1, GIPC3, GIPR, GJA3, GLB1L2, GLRA3, GLS2, GLT1D1, GLTPD2, GLUD2, GLUL, GNAL, GNAO1, GNAS, GNAZ, GNB2, GNE, GNG13, GPC1, GPC3, GPC4, GPC5, GPC6, GPR12, GPR139, GPR142, GPR158, GPR26, GPR4, GPR6, GPR78, GPR83, GPR88, GPRC5B, GPRC5C, GPRIN1, GPSM1, GRAMD4, GREB1, GRIA2, GRIA4, GRID1, GRID2, GRIK3, GRIK5, GRIN2A, GRIN2C, GRIN2D, GRIN3A, GRK7, GRM2, GRM4, GRM6, GRM7, GRM8, GRP, GRTP1, GSC, GSC2, GSDMD, GSG1L, GSTM3, GSTO2, GSX1, GUCY2D, GYPC, H1-5, H2BC9, H2BW1, H3C12, H3C7, HAND2, HAPLN4, HAS3, HBM, HCK, HCN2, HCN4, HCRTR1, HDAC10, HDAC11, HDAC4, HELT, HENMT1, HES2, HES6, HEY2, HEYL, HHIP, HHIPL1, HIC1, HIPK4, HIRIP3, HK1, HLA-DPB1, HLA-DQB2, HLA-F, HLTF, HLX, HMG20B, HMGCLL1, HMX2, HNF1B, HOXA10, HOXA4, HOXA5, HOXB4, HOXC11, HOXC12, HOXC4, HOXC5, HOXD10, HOXD4, HOXD8, HOXD9, HPN, HPSE2, HRH3, HRK, HS3ST2, HS3ST3B1, HS3ST4, HS3ST6, HSPBP1, HTR1A, HTR1B, HTR1E, HTR7, HTRA3, HVCN1, HYLS1, IBA57, ICAM1, ID4, IDUA, IFFO1, IFT140, IFT20, IGF2, IGFBP2, IGFBP6, IGSF21, IGSF22, IGSF9B, IHH, IKZF3, IL10RA, IL17D, IL17RC, IL17RE, IL1RAPL2, IMPA2, INHBB, INPP4B, INPP5D, INS-IGF2, INSL6, INSM1, TAMALIN
Column: 12967_2024_5311_MOESM4_ESM.xlsx-S_Table_4-Unnamed_4

Genes (159): CIMAP2, DRC11, INSM2, IQSEC1, IRAK2, IRF2BPL, IRF4, IRS1, IRS2, IRX1, IRX2, IRX4, IRX6, ISL1, ISL2, ISLR2, ISYNA1, ITGA4, ITGAL, ITGAX, ITGB3, ITGB4, ITM2B, ITM2C, JADE3, JAKMIP1, JAM2, JPH1, JPH2, JPH3, JPH4, JUN, KANK1, KANK2, KANK3, KAZALD1, KAZN, KBTBD11, KBTBD13, KCNA1, KCNA3, KCNA4, KCNA6, KCNAB2, KCNC3, KCND3, KCNE1, KCNG4, KCNH2, KCNH6, KCNIP1, KCNJ12, KCNJ3, KCNJ4, KCNK13, KCNK17, KCNK3, KCNK4, KCNK5, KCNK9, KCNMA1, KCNN1, KCNN2, KCNQ1, KCNQ2, KCNQ3, KCNQ4, KCNQ5, KCNS2, KCNS3, KCNT1, KCTD1, KCTD20, KDM6B, KDR, KHDC1, KHDRBS2, KIAA0232, KIAA0930, KIAA1217, KIAA1614, KIF12, KIF17, KIF19, KIF22, KIF5C, KIFC2, KIRREL2, KIT, KL, KLC1, KLC3, KLF11, KLF13, KLF14, KLF9, KLHDC9, KLHL1, KLHL21, KLHL28, KLHL34, KLK10, KNDC1, KPRP, KRT72, KSR2, KTI12, KY, L3MBTL1, LACTB2, LAD1, LAMP5, LARGE1, LARGE2, LAYN, LBX2, LCMT2, LCN6, LDLRAD4, LEF1, LETM1, LFNG, LGI3, LGI4, LHFPL4, LHPP, LHX1, LHX3, LHX4, LHX5, LHX6, LIF, LIMS2, LIN28A, LIN7A, LINGO1, LIPE, LIPG, LMCD1, LMF1, LMX1A, LMX1B, LOC728392, LONRF1, LONRF2, LONRF3, LPAR1, LRAT, LRATD1, LRATD2, LRCH2, LRFN2, LRP2, LRP3, LRRC3, LRRC3B, LRRC41, LRRC43, LRRC8D
Column: 12967_2024_5311_MOESM4_ESM.xlsx-S_Table_4-Unnamed_5

Genes (159): COXFA4L2, LRRTM1, LSP1, LTB, LTBP1, LTBP3, LTBP4, LY6H, LYNX1, LYPD5, LYSMD4, MAB21L4, MACROD1, MACROH2A2, MAD2L2, MAF, MAFA, MAGI2, MAGIX, MAN1C1, MAN2B1, MANEAL, MAOA, MAP6D1, MAPK1, MAPK15, MAPK4, MAPK7, MAPK8, MAPT, MAST4, MATK, MATN2, MATN3, MATN4, MAZ, MBP, MCC, MCF2L, MCM2, MCOLN2, MDFI, ME3, MECP2, MED14, MEF2B, MEGF6, MELTF, MESP2, MEST, METTL21A, MFSD1, MGAT3, MGRN1, MICU3, MINAR1, MISP3, MIXL1, MKX, MLNR, MMEL1, MMP15, MMP17, MMP21, MMP25, MN1, MNX1, MORN1, MPDU1, MPHOSPH8, MPIG6B, MPO, MPPED1, MPPED2, MRC2, MRGPRE, MRGPRF, MRTFB, MSRA, MT1X, MTHFSD, MTNR1A, MTSS1, MUC2, MUC4, MUC5AC, MUC5B, MUC6, MUL1, MX1, MXRA5, MXRA8, MYADM, MYBPC3, MYCL, MYCN, MYD88, MYH14, MYL9, MYLK, MYO15A, MYO18A, MYO1F, MYO3A, MYO5B, MYO7B, MYOD1, MYOM2, MYRF, MYT1, MYT1L, NADK, NAGK, NAPRT, NBEAL2, NCALD, NCAM2, NCOA2, NCOR2, NDN, NDNF, NDRG2, NDRG4, NDUFA13, NEFH, NEFL, NEK3, NEURL1, NEUROG3, NFATC1, NFATC2, NFIC, NFIL3, NFIX, NFKBID, NHLH2, NHS, NINL, NKAIN4, NKD1, NKD2, NKX2-2, NKX2-5, NKX2-6, NKX6-3, NLRP4, NMNAT2, NMRK2, NOL4, NOTO, NOTUM, NOVA1, NOX5, NPBWR1, NPBWR2, NPNT, NPR1, NPR3, SLC60A1
Column: 12967_2024_5311_MOESM4_ESM.xlsx-S_Table_4-Unnamed_6

Genes (166): CIMAP3, DNAAF6, NPRL2, NPY, NPY2R, NPY4R, NR2E1, NR3C1, NR5A1, NRBP2, NRCAM, NRG1, NRG3, NRK, NRN1, NRP2, NRROS, NRXN1, NRXN2, NSG1, NT5C1A, NTM, NTN1, NTNG1, NTNG2, NTRK2, NTRK3, NUP62CL, NWD1, NXPH1, NXPH3, NXPH4, OBSCN, OBSL1, OCA2, OCLN, OGDHL, OLFM2, OLFML2B, OLIG1, OLIG2, OLIG3, ONECUT1, ONECUT2, ONECUT3, OPCML, OPLAH, OPRK1, OPRL1, OPRM1, OR2L13, OSBP2, OSR1, OSR2, OTOF, OTOP3, OTUD7A, OTX1, OTX2, P2RX2, P2RX3, P2RX6, P2RY2, P4HA2, PACS1, PALM, PALM2AKAP2, PANX2, PAOX, PAPLN, PAPOLB, PAQR5, PAQR9, PARD6A, PARVB, PAX1, PAX2, PAX3, PAX5, PAX6, PAX7, PAX8, PBX4, PCBP1, PCBP3, PCDH10, PCDH19, PCDH8, PCDHA1, PCDHA10, PCDHA2, PCDHA3, PCDHA4, PCDHA5, PCDHA6, PCDHA7, PCDHA8, PCDHA9, PCDHB13, PCDHB15, PCDHGA1, PCDHGA2, PCDHGA3, PCDHGA4, PCDHGA5, PCDHGA6, PCDHGA7, PCDHGB1, PCDHGB2, PCDHGB3, PCDHGB4, PCDHGC4, PCOLCE2, PCSK1, PCSK1N, PCSK4, PCSK6, PCSK9, PDCD1, PDE4A, PDE6B, PDE9A, PDGFRA, PDLIM3, PDLIM4, PDPN, PDX1, PDZD4, PDZD7, PDZRN3, PEBP4, PEG3, PEMT, PENK, PEX5L, PFKFB2, PGAM5, PGAP4, PGBD5, PGRMC1, PHACTR1, PHACTR3, PHETA2, PHF11, PHF19, PHF21B, PHLDA2, PHLDA3, PHLDB1, PHOSPHO1, PHOX2A, PHOX2B, PHYHIPL, PIAS1, PIEZO2, PIK3CD, PIK3R1, PIK3R5, PIN4, PISD, PITX1, PITX2, PJVK, PKD1, PKDREJ, PKIB
Column: 12967_2024_5311_MOESM4_ESM.xlsx-S_Table_4-Unnamed_7

Genes (164): PKLR, PKMYT1, PKNOX2, PLAC8, PLAGL1, PLBD1, PLCH2, PLCXD3, PLD5, PLEC, PLEKHA7, PLEKHG4B, PLEKHG5, PLEKHG6, PLEKHO1, PLP2, PLPBP, PLPPR1, PLPPR4, PLS3, PLSCR3, PLXDC2, PLXNB3, PLXNC1, PNMA8A, PNPLA3, PNPLA5, PNPLA6, PODXL, POFUT2, POGK, POLE2, POM121L2, POU3F1, POU3F2, POU4F1, POU4F2, POU4F3, PPFIA3, PPFIBP2, PPL, PPM1E, PPP1R14A, PPP1R16B, PPP1R1B, PPP1R3B, PPP1R9B, PPP2R2C, PRAM1, PRDM14, PRDM16, PRDM6, PRDX4, PREX2, PRF1, PRICKLE3, PRIMA1, PRKACG, PRKAG2, PRKAR1B, PRKCE, PRKCG, PRKCH, PRKCZ, PRKG1, PRKRA, PRLHR, PROB1, PROC, PROKR2, PROX1, PRR5L, PRRG4, PRRT2, PRSS21, PRSS27, PRTFDC1, PRTN3, PSD, PSMB8, PSMD10, PSMG2, PSTPIP1, PTDSS2, PTF1A, PTGER3, PTGFR, PTHLH, PTK2B, PTPMT1, PTPN5, PTPRE, PTPRJ, PTPRN2, PTPRT, PVALB, PXDN, PXT1, PYCARD, PYCR2, PYDC1, QPCT, RAB11FIP4, RAB15, RAB32, RAB37, RAB39A, RAB40C, RAB4A, RAB6B, RAI2, RALYL, RAMP3, RAP1GAP, RASAL1, RASD1, RASD2, RASGEF1A, RASGRF1, RASGRF2, RASL10B, RASSF1, RASSF5, RBBP7, RBBP8NL, RBFOX1, RBFOX3, RBM24, RBP4, RBPJL, RCVRN, REEP6, RET, RETREG1, RFLNA, RFTN1, RFX2, RFX4, RGCC, RGMA, RGS6, RGS7BP, RHCG, RHPN2, RIBC2, RIC3, RIMBP2, RIMS4, RMND5A, RNASET2, RNF103-CHMP3, RNF123, RNF144A, RNF175, RNF180, RNF212, RNF220, RNF227, RNF39, RNF6, ROBO3, ROR2, RP2, RPGR
Column: 12967_2024_5311_MOESM4_ESM.xlsx-S_Table_4-Unnamed_8

Genes (164): MTCL3, RPL28, RPS6KA2, RPS6KA6, RSPH14, RSPH6A, RSPO2, RTBDN, RTL1, RTN4R, RTN4RL1, RTN4RL2, RUFY1, RUNDC3B, RUNX1T1, RUNX2, RUNX3, RYR1, RYR2, SALL1, SALL3, SAMD14, SATB2, SBNO2, SCARA5, SCARF2, SCG3, SCGB3A1, SCIN, SCML1, SCN4B, SCNN1G, SCRN1, SCRT1, SCUBE2, SDC1, SDHAF3, SDK1, SDK2, SEC31B, SECTM1, SEH1L, SEL1L3, SELENOV, SEMA4B, SEMA4F, SEMA5B, SEMA6A, SEMA6D, SEPTIN11, SEPTIN5, SEPTIN6, SERPINH1, SEZ6, SFMBT1, SFMBT2, SFRP1, SFRP2, SFRP5, SFT2D3, SGCB, SH2D2A, SH2D3C, SH3BP2, SH3GL2, SH3GLB1, SH3KBP1, SH3PXD2A, SHANK1, SHC2, SHE, SHH, SHISA3, SHROOM2, SHROOM4, SIDT1, SIM2, SIPA1, SIX6, SKOR1, SLC12A5, SLC12A9, SLC13A5, SLC16A11, SLC16A14, SLC16A5, SLC16A6, SLC16A9, SLC17A7, SLC17A9, SLC18A3, SLC19A3, SLC22A11, SLC22A17, SLC22A3, SLC25A2, SLC25A21, SLC25A4, SLC26A1, SLC2A10, SLC2A4, SLC2A5, SLC30A3, SLC32A1, SLC35D3, SLC35F4, SLC35G2, SLC38A3, SLC43A1, SLC43A2, SLC45A1, SLC47A1, SLC49A3, SLC5A1, SLC5A5, SLC6A1, SLC6A11, SLC6A18, SLC6A19, SLC6A2, SLC6A3, SLC6A4, SLC6A5, SLC7A3, SLC7A4, SLC8A2, SLC8A3, SLC9A3, SLCO5A1, SLFN12L, SLIT1, SLIT2, SLITRK2, SLITRK4, SMAD2, SMAD6, SMC1B, SMOC1, SMOC2, SMPD3, SMS, SMTN, SMTNL2, SNAP91, SNED1, SNN, SNTA1, SNX10, SORCS1, SORCS2, SORCS3, SOWAHA, SOWAHB, SOX1, SOX11, SOX14, SOX2, SOX3, SOX8, SP8, SPHKAP, SPI1, SPIN2B, SPINT2
Column: 12967_2024_5311_MOESM4_ESM.xlsx-S_Table_4-Unnamed_9

Genes (167): CATSPERQ, DRC5, SMIM43, SPIRE1, SPMAP2, SPN, SPOCK1, SPON1, SPON2, SPOP, SPSB4, SPTBN4, SRGAP3, SRPK3, SRRM2, SSBP4, SSC4D, SSTR1, SSTR4, SSTR5, ST6GALNAC2, ST6GALNAC5, ST8SIA1, ST8SIA2, STARD8, STEAP2, STK32B, STK32C, STOX1, STXBP2, STXBP5L, SULT4A1, SUN1, SUSD2, SUSD4, SVEP1, SYCE1, SYCN, SYMPK, SYN1, SYNM, SYNPO, SYT10, SYT13, SYT15, SYT17, SYT3, SYTL4, TAB3, TACC2, TACSTD2, TAFA1, TAFA5, TAL1, TAPBP, TASOR, TBKBP1, TBL3, TBX1, TBX15, TBX2, TBX21, TBX3, TBX5, TBXT, TCEAL3, TCEAL6, TCERG1L, TCF15, TCF23, TCL1A, TDRD10, TDRD5, TDRP, TEAD3, TEKT4, TEKT5, TENM1, TENM2, TERT, TES, TEX101, TEX30, TF, TFAP2A, TFCP2, TFCP2L1, TGFB1I1, TGM3, TH, THBS2, THOC2, THY1, TIGD3, TIGD5, TIMP2, TIPE3, TIRAP, TJP2, TLE4, TLE5, TLL2, TLR2, TLR5, TLX1, TLX2, TLX3, TMCC2, TMEM101, TMEM108, TMEM121, TMEM130, TMEM132C, TMEM132E, TMEM151A, TMEM163, TMEM168, TMEM176A, TMEM176B, TMEM185A, TMEM185B, TMEM204, TMEM242, TMEM37, TMEM42, TMEM52, TMEM59L, TMEM64, TMEM79, TMEM97, TMPRSS2, TNFAIP1, TNFRSF11A, TNFRSF19, TNFSF11, TNNT3, TNR, TNS2, TNS3, TNXB, TOGARAM1, TOLLIP, TOM1L1, TONSL, TOR4A, TP53I11, TP53INP1, TP73, TPBG, TPD52, TPM1, TPO, TPPP, TPPP3, TPTE, TRH, TRIM17, TRIM31, TRIM36, TRIM44, TRIM45, TRIM7, TRIM71, TRIM72, TRIP13, TRIP6, TRMT9B
Column: 12967_2024_5311_MOESM4_ESM.xlsx-S_Table_4-Unnamed_10

Genes (163): TRPC3, TRPC4, TRPM2, TRPM5, TRPM8, TRPS1, TSC22D3, TSC22D4, TSKS, TSLP, TSPAN11, TSPAN2, TSPAN6, TSSK6, TTBK1, TTBK2, TTC9B, TTLL10, TTLL8, TTYH2, TUB, TUBA8, TUBB3, TWIST1, UBA1, UBE2C, UBE2E2, UCN, ULBP2, UMOD, UNC13A, UNC5A, UNC5B, UNC5C, UNC5D, UNCX, UPF3B, UQCRH, USH1G, USP27X, VASH1, VAX1, VAX2, VENTX, VGLL2, VILL, VIPR2, VRK3, VSNL1, VSTM2L, VSTM4, VSX1, VWA3B, VWC2, WBP2NL, WDR17, WDR86, WFDC2, WIPF1, WIPF3, WIZ, WLS, WNK2, WNT1, WNT10B, WNT11, WNT16, WNT2B, WNT3, WNT3A, WNT5A, WNT6, WT1, WWC3, XKR4, XKR6, XKR7, XKR9, XKRX, XRCC3, YBX2, YY1AP1, ZBTB16, ZBTB22, ZBTB45, ZBTB46, ZDHHC8, ZFHX4, ZFP14, ZFP42, ZFR2, ZFYVE21, ZFYVE28, ZIC2, ZIC4, ZIC5, ZIK1, ZIM2, ZMAT1, ZMAT4, ZMIZ1, ZNF132, ZNF135, ZNF177, ZNF229, ZNF232, ZNF233, ZNF264, ZNF280D, ZNF287, ZNF304, ZNF331, ZNF334, ZNF341, ZNF345, ZNF35, ZNF354C, ZNF365, ZNF382, ZNF418, ZNF420, ZNF423, ZNF433, ZNF442, ZNF446, ZNF454, ZNF461, ZNF470, ZNF471, ZNF473, ZNF483, ZNF492, ZNF502, ZNF518A, ZNF518B, ZNF529, ZNF536, ZNF541, ZNF560, ZNF578, ZNF582, ZNF595, ZNF598, ZNF629, ZNF630, ZNF648, ZNF660, ZNF662, ZNF671, ZNF704, ZNF718, ZNF747, ZNF793, ZNF831, ZNF835, ZNF875, ZNF883, ZNRF4, ZP3, ZSCAN1, ZSCAN10, ZSCAN12, ZSCAN18
Column: 12967_2024_5311_MOESM4_ESM.xlsx-S_Table_4-Unnamed_11

Genes (1496): AARS2, ABCA3, ABCA7, ABCB1, ABCB4, ABCC8, ABCD1, ABCG4, ABHD1, ABHD5, ABLIM2, ABLIM3, ABTB3, ACAA1, ACAN, ACD, ACHE, ACOT4, ACSF3, ACSL1, ACTA1, ACTN2, ADAM12, ADAMTS15, ADAMTS16, ADAMTS17, ADAMTS18, ADAMTS5, ADAMTS7, ADARB2, ADCY1, ADCY5, ADCY8, ADCY9, ADCYAP1, ADD2, ADM2, ADORA2B, ADRA1A, ADRA2C, AFF4, AGAP1, AGBL4, AGTR1, AHNAK2, AIFM1, AIFM2, AIRE, AJAP1, AK5, ALDH1A2, ALDH1L1, ALDH4A1, ALKBH2, ALOX12B, ALOX15, ALPP, ALS2CL, ALX4, AMDHD1, AMOT, AMZ1, ANGPTL6, ANK1, ANKDD1A, ANKMY1, ANKRD34A, ANKRD34C, ANPEP, ANXA3, AP1S3, AP3M2, APBB1, APBB1IP, APLN, APLP1, ARC, ARF5, ARHGAP27, ARHGAP6, ARHGEF1, ARHGEF3, ARHGEF4, ARID3C, ARL5C, ARMCX4, ARNT2, ARRB2, ARRDC2, ARRDC5, ART5, ASCL1, ASCL2, ASIC4, ASTN2, ATCAY, ATG16L2, ATG4A, ATL3, ATOH8, ATP10A, ATP12A, ATP2A3, ATP2B2, ATP6AP1, ATP8B3, ATRN, ATRNL1, AUTS2, B3GALNT1, B3GALT4, B3GAT1, BACH1, BAHCC1, BAIAP2L2, BAIAP3, BARHL1, BARX1, BARX2, BCAN, BCAP31, BCL11A, BCL11B, BCL6, BCL7B, BCOR, BCR, BDNF, BEGAIN, BEX4, BHLHE40, BLVRA, BMP2, BMP8B, BNC1, BOLL, BRCA1, BRSK2, BSCL2, BTBD6, C1GALT1C1, C1QTNF5, C1orf115, C1orf94, C3orf18, C3orf52, C3orf62, CA10, CA5B, CA7, CACNA1A, CACNA1C, CACNA1D, CACNA1E, CACNA1G, CACNA1H, CACNA1I, CACNA2D4, CACNG1, CACNG2, CACNG4, CACNG8, CADM1, CADM3, CADPS, CALCA, CALHM2, CAMK2B, CAMTA1, CAND2, CARD14, CASP2, CASZ1, CBFA2T3, CBLN1, CBLN4, CCDC13, CCDC38, CCDC8, CCK, CCKBR, CCNE1, CCNJL, CD164L2, CD72, CD81, CD9, CDC42EP5, CDCA4, CDH11, CDH13, CDH2, CDH23, CDH4, CDH7, CDH8, CDHR1, CDK20, CDK5R1, CDK5R2, CDKL1, CDKL5, CDKN1C, CDKN3, CDO1, CDX4, CDYL, CEBPA, CELSR1, CEMIP, CEP170B, CERS2, CGB7, CHAT, CHD5, CHD7, CHGA, CHL1, CHMP4C, CHN2, CHODL, CHP2, CHRD, CHRNA4, CHRNB1, CHST1, CHST2, CHST8, CISH, CITED1, CKB, CLCN5, CLDN10, CLDN3, CLDN7, CLDN9, CLEC4G, CLIC6, CLIP3, CLSTN2, CLUH, CMTM4, CNGA3, CNR1, CNTN1, CNTNAP2, CNTNAP5, COASY, COL18A1, COL1A1, COL20A1, COL22A1, COL25A1, COL5A3, COL7A1, COL9A2, COMP, COPZ2, COX4I2, COXFA4L2, CPD, CPLX1, CPLX2, CPXM1, CPXM2, CRABP1, CRABP2, CRB3, CREB3L1, CRHR1, CRHR2, CRMP1, CSMD1, CSMD2, CSPG5, CTHRC1, CTNND2, CTPS2, CTSB, CTSF, CXCL12, CXCR4, CXXC5, CYB561D2, CYB5A, CYP2U1, CYP4F22, CYP4X1, CYS1, CYTL1, DAB2IP, DACT2, DAXX, DBX1, DBX2, DCHS1, DDAH2, DDX6, DEF8, DENND1A, DENND1B, DGKZ, DHH, DHX58, DIAPH2, DIO3, DIP2C, DKK3, DLG4, DLGAP2, DLK2, DLL1, DLL3, DLL4, DLX1, DLX4, DLX5, DLX6, DMD, DMPK, DMRT1, DMRT2, DMRT3, DMRTA2, DNAH10, DNAH17, DNAJB6, DNER, DNM1, DOCK1, DOCK3, DOK6, DPP10, DPP4, DPP6, DPP7, DPYSL3, DPYSL4, DPYSL5, DRC5, DSCAML1, DSG2, DTNA, DUOX1, DUOX2, DUOXA1, DUOXA2, DUSP26, DUSP4, DUSP8, DYDC2, DYNC1I1, DYSF, E2F2, EBF1, EBF3, ECEL1, EDAR, EDARADD, EDN3, EDNRB, EEF1D, EFNA2, EFR3B, EFS, EGFL7, EGFLAM, EGLN3, EHD3, EIF4E3, EIF5A, EIF5A2, ELANE, ELOVL2, ELOVL3, ELOVL4, EML1, EML5, EMX1, EMX2, EN2, ENPP7, ENTPD3, ENTREP1, ENTREP2, EPB41L3, EPHA10, EPHA5, EPHA6, EPHA7, EPSTI1, ERCC6L, ERN2, ESAM, ESPN, ESRRG, ETS1, EVX1, EXOC3L2, F7, FAAH, FADS3, FADS6, FAIM, FAIM2, FAM163A, FAM169A, FAM174B, FAM20A, FAM43B, FAM78A, FBLN2, FBLN5, FBLN7, FBXL16, FBXO10, FCGBP, FES, FEV, FEZF2, FGF13, FGF14, FGF18, FGF19, FGF23, FGF3, FGF4, FGFR2, FGFRL1, FHDC1, FHIT, FIBCD1, FIGLA, FKBP11, FKBP1B, FLNB, FLRT2, FLT3, FMN2, FMR1, FN1, FNBP1, FOSB, FOXA2, FOXC2, FOXD3, FOXI1, FOXI2, FOXL1, FOXL2, FOXN4, FOXO4, FOXQ1, FRMD1, FRMD4B, FRMPD4, FRY, FSTL4, FUCA1, FUT4, FUT7, FZD10, FZD2, GAB1, GAB3, GAB4, GABBR2, GABRA2, GABRA4, GABRA5, GABRB1, GABRB2, GABRD, GABRQ, GAD1, GAD2, GADD45G, GALNT14, GALR1, GAS2L1, GATA3, GATA4, GATA5, GATA6, GBGT1, GBX2, GCDH, GDF15, GDF2, GDNF, GFAP, GFI1, GFPT2, GFRA1, GFRA2, GHSR, GIMAP1, GJA3, GLB1L2, GLRA3, GLS2, GLUD2, GLUL, GNAL, GNAO1, GNAS, GNB2, GNE, GNG13, GPC1, GPC3, GPC4, GPC5, GPC6, GPR12, GPR139, GPR158, GPR26, GPR6, GPR88, GPRC5B, GPRC5C, GPRIN1, GPSM1, GRAMD4, GREB1, GRIA2, GRID1, GRID2, GRIK3, GRIN2A, GRIN2C, GRM2, GRM6, GRM7, GRM8, GRP, GRTP1, GSC, GSC2, GSDMD, GSTM3, GSTO2, GSX1, GUCY2D, GYPC, HAND2, HAS3, HCN4, HDAC10, HDAC11, HDAC4, HES2, HES6, HEY2, HEYL, HHIP, HIC1, HIRIP3, HK1, HLA-DPB1, HLA-F, HLTF, HLX, HMG20B, HMGCLL1, HMX2, HNF1B, HOXA10, HOXA4, HOXA5, HOXB4, HOXC11, HOXC12, HOXC4, HOXC5, HOXD10, HOXD4, HOXD8, HOXD9, HPN, HPSE2, HRH3, HRK, HS3ST2, HS3ST3B1, HS3ST4, HS3ST6, HSPBP1, HTR1A, HTR1B, HTR7, HTRA3, HYLS1, ICAM1, ID4, IDUA, IFFO1, IFT20, IGF2, IGFBP2, IGFBP6, IGSF21, IHH, IKZF3, IL10RA, IL17D, IL17RC, IL1RAPL2, IMPA2, INHBB, INPP4B, INPP5D, INSM1, INSM2, IQSEC1, IRAK2, IRF4, IRS1, IRS2, IRX1, IRX2, IRX4, IRX6, ISL1, ISL2, ISYNA1, ITGA4, ITGB3, ITGB4, ITM2B, ITM2C, JAKMIP1, JPH1, JPH2, JPH3, JPH4, JUN, KANK1, KANK2, KAZALD1, KAZN, KBTBD11, KCNA1, KCNA3, KCNA4, KCNA6, KCNC3, KCND3, KCNE1, KCNH6, KCNIP1, KCNJ3, KCNJ4, KCNK13, KCNK17, KCNK3, KCNK4, KCNK5, KCNK9, KCNMA1, KCNN2, KCNQ1, KCNQ2, KCNQ3, KCNQ5, KCNS2, KCNS3, KCNT1, KCTD1, KCTD20, KDM6B, KDR, KIAA0232, KIAA1217, KIAA1614, KIF12, KIF22, KIF5C, KIFC2, KIRREL2, KIT, KL, KLC1, KLC3, KLF11, KLF13, KLF14, KLF9, KLHDC9, KLHL1, KLHL21, KLHL28, KLK10, KNDC1, KRT72, KSR2, KTI12, KY, LACTB2, LAD1, LAMP5, LAYN, LBX2, LCMT2, LCN6, LDLRAD4, LEF1, LETM1, LFNG, LGI3, LGI4, LHFPL4, LHPP, LHX1, LHX3, LHX4, LHX5, LHX6, LIF, LIN7A, LIPE, LIPG, LMCD1, LMF1, LMTK1, LMX1A, LMX1B, LPAR1, LRAT, LRCH2, LRFN2, LRP2, LRP3, LRRC3, LRRC3B, LRRC41, LRRC8D, LRRTM1, LSP1, LTB, LTBP1, LTBP3, LY6H, LYSMD4, MACROD1, MAD2L2, MAF, MAFA, MAGI2, MAN1C1, MAN2B1, MANEAL, MAOA, MAP6D1, MAPK1, MAPK15, MAPK7, MAPK8, MAPT, MAST4, MATK, MATN2, MATN3, MATN4, MBP, MCF2L, MCM2, MCOLN2, MDFI, ME3, MECP2, MED14, MEGF6, MEST, MFSD1, MGAT3, MGRN1, MKX, MLNR, MMEL1, MMP15, MN1, MNX1, MPDU1, MPHOSPH8, MPO, MPPED1, MRC2, MSRA, MT1X, MTSS1, MUC2, MUC4, MUC5AC, MUC5B, MUC6, MX1, MXRA5, MXRA8, MYADM, MYBPC3, MYCN, MYD88, MYH14, MYL9, MYLK, MYO18A, MYO5B, MYO7B, MYOD1, MYOM2, MYRF, MYT1, NADK, NAGK, NBEAL2, NCALD, NCAM2, NCOA2, NCOR2, NDN, NDRG2, NDRG4, NDUFA13, NEFH, NEFL, NEK3, NEURL1, NEUROG3, NFATC1, NFATC2, NFIC, NFIL3, NFIX, NHLH2, NHS, NINL, NKAIN4, NKD1, NKD2, NKX2-2, NKX2-5, NKX2-6, NKX6-3, NMNAT2, NOL4, NOTUM, NOX5, NPBWR2, NPNT, NPR3, NPRL2, NPY, NR2E1, NR3C1, NR5A1, NRBP2, NRCAM, NRG1, NRG3, NRK, NRN1, NRP2, NRXN1, NRXN2, NT5C1A, NTM, NTN1, NTNG2, NTRK2, NTRK3, NUP62CL, NXPH1, NXPH3, NXPH4, OBSCN, OBSL1, OCA2, OCLN, ODAD1, OLFM2, OLFML2B, OLIG1, OLIG2, OLIG3, ONECUT1, ONECUT2, ONECUT3, OPCML, OPLAH, OPRK1, OPRL1, OPRM1, OSBP2, OSR1, OSR2, OTOF, OTOP3, OTUD7A, OTX2, P2RX2, P2RX3, P2RX6, P2RY2, P4HA2, PACS1, PALM, PANX2, PAOX, PAPLN, PAPOLB, PAQR5, PARD6A, PARVB, PAX1, PAX2, PAX3, PAX5, PAX6, PAX7, PAX8, PCBP1, PCBP3, PCDH10, PCDH8, PCDHA1, PCDHA10, PCDHA2, PCDHA3, PCDHA4, PCDHA5, PCDHA6, PCDHA7, PCDHA8, PCDHA9, PCDHGA2, PCDHGA3, PCDHGA4, PCDHGA5, PCDHGA6, PCDHGA7, PCDHGB1, PCDHGB2, PCDHGC4, PCOLCE2, PCSK1, PCSK1N, PCSK4, PCSK6, PCSK9, PDCD1, PDE4A, PDE6B, PDE9A, PDGFRA, PDLIM3, PDLIM4, PDPN, PDX1, PDZD7, PDZRN3, PEBP4, PEG3, PEMT, PENK, PEX5L, PFKFB2, PGAM5, PGBD5, PGRMC1, PHACTR1, PHACTR3, PHF11, PHF19, PHF21B, PHLDA2, PHLDA3, PHLDB1, PHOX2A, PHOX2B, PHYHIPL, PIAS1, PIK3CD, PIK3R1, PIK3R5, PIN4, PISD, PITX1, PITX2, PKD1, PKDREJ, PKIB, PKLR, PKMYT1, PKNOX2, PLAC8, PLAGL1, PLBD1, PLCH2, PLEKHA7, PLEKHG4B, PLEKHG6, PLEKHO1, PLP2, PLS3, PLSCR3, PLXNB3, PLXNC1, PNPLA3, PNPLA6, PODXL, POGK, POLE2, POM121L2, POU3F1, POU3F2, POU4F1, POU4F2, POU4F3, PPFIBP2, PPL, PPM1E, PPP1R14A, PPP1R16B, PPP1R1B, PPP1R3B, PPP1R9B, PPP2R2C, PRAM1, PRDM14, PRDM16, PRDM6, PRDX4, PREX2, PRF1, PRIMA1, PRKACG, PRKAG2, PRKAR1B, PRKCE, PRKCG, PRKCH, PRKCZ, PRKG1, PRKRA, PRLHR, PROKR2, PROX1, PRR5L, PRRG4, PRSS21, PRTFDC1, PRTN3, PSD, PSMB8, PSMD10, PSMG2, PTF1A, PTGER3, PTGFR, PTHLH, PTK2B, PTPN5, PTPRE, PTPRJ, PTPRN2, PTPRT, PVALB, PXDN, PYCARD, PYCR2, QNG1, QPCT, RAB11FIP4, RAB15, RAB32, RAB37, RAB40C, RAB4A, RAB6B, RAI2, RAP1GAP, RASAL1, RASD1, RASD2, RASGRF1, RASGRF2, RASSF1, RASSF5, RBBP7, RBFOX1, RBM24, RBP4, RBPJL, REEP6, RET, RFTN1, RFX2, RFX4, RGMA, RHCG, RHPN2, RIBC2, RIC3, RMND5A, RNASET2, RNF123, RNF180, RNF212, RNF220, RNF39, RNF6, ROBO3, RP2, RPGR, RPL28, RPS6KA2, RPS6KA6, RSPH6A, RSPO2, RTBDN, RTN4R, RTN4RL2, RUFY1, RUNDC3B, RUNX1T1, RUNX2, RUNX3, RYR1, RYR2, SACK1F, SALL1, SALL3, SATB2, SBNO2, SCARA5, SCARF2, SCIN, SCML1, SCNN1G, SCRN1, SCRT1, SCUBE2, SDC1, SDK1, SDK2, SEC31B, SECTM1, SEH1L, SEL1L3, SEMA4B, SEMA4F, SEMA6A, SEMA6D, SERPINH1, SEZ6, SFMBT1, SFMBT2, SFRP1, SFRP2, SFRP5, SFT2D3, SGCB, SH2D2A, SH3BP2, SH3GL2, SH3GLB1, SH3KBP1, SH3PXD2A, SHE, SHH, SHISA3, SHROOM2, SHROOM4, SIDT1, SIM2, SIPA1, SIX6, SLC12A5, SLC12A9, SLC13A5, SLC16A11, SLC16A14, SLC16A5, SLC16A6, SLC16A9, SLC17A9, SLC22A11, SLC22A3, SLC25A2, SLC25A21, SLC25A4, SLC2A10, SLC2A4, SLC2A5, SLC32A1, SLC35D3, SLC43A2, SLC45A1, SLC47A1, SLC5A1, SLC5A5, SLC6A1, SLC6A11, SLC6A18, SLC6A19, SLC6A2, SLC6A3, SLC6A5, SLC7A4, SLC8A2, SLC9A3, SLCO5A1, SLFN12L, SLIT1, SLIT2, SLITRK2, SLITRK4, SMAD2, SMAD6, SMC1B, SMOC1, SMOC2, SMPD3, SMS, SMTN, SMTNL2, SNAP91, SNN, SNTA1, SNX10, SORCS1, SORCS2, SORCS3, SOX1, SOX11, SOX14, SOX2, SOX3, SOX8, SPI1, SPIN2B, SPINT2, SPIRE1, SPOCK1, SPON1, SPON2, SPOP, SPSB4, SRGAP3, SRPK3, SRRM2, SSBP4, SSTR1, SSTR4, SSTR5, ST6GALNAC2, ST6GALNAC5, ST8SIA1, ST8SIA2, STARD8, STEAP2, STK32B, STOX1, STXBP2, STXBP5L, SULT4A1, SUN1, SUSD2, SUSD4, SVEP1, SYN1, SYNM, SYNPO, SYT10, SYT13, SYT15, SYT17, SYT3, SYTL4, TACC2, TACSTD2, TAL1, TAPBP, TBL3, TBX1, TBX2, TBX21, TBX3, TBX5, TCEAL3, TCEAL6, TCERG1L, TCF15, TDRD5, TEAD3, TEKT4, TEKT5, TEKTL1, TERT, TES, TEX30, TF, TFAP2A, TFCP2, TFCP2L1, TGFB1I1, TGM3, TH, THBS2, THOC2, THY1, TIGD3, TIGD5, TIPE3, TIRAP, TJP2, TLE4, TLL2, TLR2, TLR5, TLX1, TLX2, TLX3, TMCC2, TMEM101, TMEM108, TMEM121, TMEM130, TMEM132E, TMEM151A, TMEM163, TMEM168, TMEM176B, TMEM185A, TMEM204, TMEM37, TMEM42, TMEM52, TMEM59L, TMEM64, TMEM79, TMEM97, TMPRSS2, TNFAIP1, TNFRSF11A, TNFRSF19, TNNT3, TNS3, TNXB, TOLLIP, TOM1L1, TOR4A, TP53I11, TP53INP1, TP73, TPBG, TPD52, TPM1, TPPP, TPPP3, TRH, TRIM36, TRIM44, TRIM45, TRIM7, TRIM71, TRIM72, TRIP13, TRIP6, TRPC3, TRPC4, TRPM2, TRPS1, TSC22D3, TSC22D4, TSLP, TSPAN11, TSPAN6, TSSK6, TTBK2, TTC9B, TTLL8, TTYH2, TUB, TUBA8, TUBB3, TWIST1, UBA1, UBE2C, UBE2E2, UCN, ULBP2, UMOD, UNC13A, UNC5A, UNC5B, UNC5C, UNC5D, UNCX, UPF3B, UQCRH, USH1G, USP27X, VASH1, VAX1, VENTX, VGLL2, VILL, VIPR2, VRK3, VSNL1, VSTM2L, VSX1, VWA3B, VWC2, WDR86, WFDC2, WIPF1, WLS, WNK2, WNT1, WNT10B, WNT11, WNT16, WNT2B, WNT3, WNT3A, WNT5A, WNT6, WT1, XKR4, XKR9, XRCC3, YBX2, ZBTB16, ZBTB22, ZBTB46, ZDHHC8, ZFHX4, ZFP14, ZFR2, ZFTRAF1, ZFYVE28, ZIC2, ZIC4, ZIK1, ZIM2, ZMAT4, ZMIZ1, ZNF135, ZNF177, ZNF229, ZNF233, ZNF264, ZNF280D, ZNF287, ZNF304, ZNF331, ZNF334, ZNF341, ZNF35, ZNF354C, ZNF365, ZNF382, ZNF418, ZNF420, ZNF423, ZNF433, ZNF442, ZNF454, ZNF470, ZNF471, ZNF473, ZNF483, ZNF492, ZNF518A, ZNF518B, ZNF529, ZNF582, ZNF595, ZNF598, ZNF629, ZNF660, ZNF662, ZNF671, ZNF704, ZNF718, ZNF831, ZNF835, ZNRF4, ZP3, ZSCAN1, ZSCAN12, ZSCAN18
Column: 12967_2024_5311_MOESM4_ESM.xlsx-S_Table_6-Unnamed_3

Genes (234): ABCA7, ABCD1, ABLIM3, ADAMTS5, ADCY1, ADCY9, ADORA2B, ADRA2C, AFF4, AHNAK2, AK5, ALKBH2, ANPEP, ANXA3, APLP1, ARHGEF3, ARNT2, ATL3, ATP8B3, ATRNL1, BACH1, BCOR, BHLHE40, BNC1, BRCA1, CACNA1D, CACNG4, CADM1, CAMK2B, CAND2, CASP2, CBLN1, CCNE1, CD9, CDH13, CDH23, CDH8, CDKN1C, CEBPA, CELSR1, CEMIP, CERS2, CHRNA4, CHST2, CISH, CITED1, CKB, CLDN3, COL18A1, COL1A1, COL20A1, COPZ2, CPD, CRB3, CTHRC1, CTSB, CTSF, CXCL12, CXCR4, CYB561D2, DAB2IP, DENND1B, DLK2, DMD, DPP4, DSCAML1, DUOX1, DUSP8, EIF4E3, ENTREP1, ESRRG, ETS1, FAM169A, FAM174B, FBLN2, FBLN5, FGF13, FGFR2, FKBP1B, FOXC2, FUCA1, FUT4, GAD1, GALNT14, GATA3, GDF15, GDF2, GFPT2, GHSR, GNAS, GPC4, GRM6, GSTM3, HDAC11, HDAC4, HEYL, HLX, HNF1B, HOXA5, HRK, HS3ST6, ICAM1, ID4, IGFBP2, IHH, IL10RA, IMPA2, INHBB, INPP4B, IRAK2, IRF4, IRS2, IRX1, IRX2, ISL1, ITGA4, ITM2B, JPH1, KCNA3, KIT, KL, KLF11, KLHDC9, LEF1, LFNG, LIPG, LRP2, LTBP3, LY6H, MAF, MAFA, MAN1C1, MANEAL, MATK, MDFI, MEGF6, MTSS1, MYD88, MYLK, MYO18A, MYOD1, NCALD, NDN, NEFH, NEK3, NEURL1, NPNT, NRCAM, OBSL1, OLFML2B, PARD6A, PAX8, PCDH8, PCDHA1, PCSK6, PCSK9, PDLIM4, PDPN, PENK, PHLDB1, PIK3R1, PITX1, PKD1, PKDREJ, PLAGL1, PLSCR3, PODXL, POU4F1, PPL, PPP1R16B, PRDM14, PRRG4, PTGER3, PTK2B, PTPRJ, PTPRN2, PXDN, RAB15, RAB4A, RNASET2, RSPO2, SALL1, SCIN, SCML1, SDC1, SECTM1, SEL1L3, SEMA6A, SFRP1, SH3GLB1, SHH, SLC16A5, SLC16A9, SLC22A3, SLC25A4, SLC5A5, SLIT1, SLIT2, SMAD2, SMAD6, SNX10, SOX3, SPINT2, SPIRE1, SPON1, SRRM2, TACSTD2, TAPBP, TBX21, TCEAL3, TES, TFAP2A, TGFB1I1, THY1, TIRAP, TLR5, TMEM101, TMEM97, TMPRSS2, TOLLIP, TP53INP1, TRH, TRIM71, TRIP6, TWIST1, UBA1, UBE2C, WFDC2, WNT1, ZBTB46, ZIC2, ZIK1, ZNF280D, ZP3
Column: 12967_2024_5311_MOESM4_ESM.xlsx-S_Table_8-Suppelemtnary_Table_8_Dependency_scores_of_common_leading-edge_genes

Genes (34): AHNAK2, ALKBH2, CLDN7, CYB561D2, DLK2, DLX5, EBF3, FGF18, FNBP1, HAS3, IGFBP6, KLHDC9, LAYN, LY6H, MAFA, MATK, PARD6A, PHF19, PITX1, PPP1R14A, PPP1R1B, PPP2R2C, PRDX4, PSMB8, PXDN, SPON1, TACSTD2, TES, TMEM42, TRIP6, UNC5A, UQCRH, ZNF629, ZP3
Column: 12967_2024_5311_MOESM4_ESM.xlsx-S_Table_9-Supplementary_Table_9_Information_of_the_top_altered_genes_and_leading-edge_genes_of_LU_EZH2_TARGETS_UP

Genes (24): AK5, BCOR, CBLN1, CITED1, ESRRG, FAM169A, FAM174B, GHSR, ICAM1, IRX1, ISL1, MYD88, NDN, PCDH8, PCDHA1, PCSK9, POU4F1, TCEAL3, TFAP2A, TGFB1I1, TMEM101, TMEM97, TRIP6, ZIK1
Column: 12967_2024_5311_MOESM4_ESM.xlsx-S_Table_10-Supplementary_Table_10_Determination_of_consistency_score_and_shown_for_each_gene

Paper: PMC11163774
